Paper: PMC4988118
Source: Rummagene, which extracts columns of genes from supplementary tables. Genes are given as human symbols even where the study used another organism, and not in the table's order.

Column: fmicb-07-01267.nxml--Unnamed_0
Caption: Table **1**  Geo mean values of surface markers of mDCs differentiated in the presence of bacteriophages and bacteriophage-generated bacterial lysatesGeo MeanCD1cCD11cMHCIICCR7CD86CD80CD40CD83TLR2TLR4PD-L1PD-L2DEC-205CD64
Genes (10): CCR7, CD274, CD40, CD80, CD83, CD86, FCGR1A, PDCD1LG2, TLR2, TLR4
